Paper: PMC11756204
Source: Rummagene, which extracts columns of genes from supplementary tables. Genes are given as human symbols even where the study used another organism, and not in the table's order.

Column: 13287_2024_4086_MOESM1_ESM.xlsx-hDPMSCs_vs_hBMMSCs-Proteins_Differentially_Expressed_for_hDPMSCs_vs_hBMMSCs
Genes (72): SLC44A1 FGF2 TMED3 AP3S1 CHP1 KRT18 MIA2 CD59 DNAJA3 TM9SF1 EMC3 PEDS1 IFITM3 HSPE1-MOB4 CAVIN3 MRPS21 ATAD1 SLC38A2 NDUFA12 PTGIS SLC25A20 TOMM22 NME3 ACTA2 ATP2C1 H6PD FCGRT EBP TMEM87B FKBP3 ALCAM CPNE1 HRAS SNX18 MICAL2 GGH MRPL4 ANXA5 CNTNAP1 CD63 PLSCR3 LIN7C CTSZ CCAR1 CPD COL8A1 MT-ND1 DYNLT3 GBF1 GABARAP GLT8D1 ITGA3 RPL11 ATP5ME SLC7A5 DNAJC25 MRPL19 DNAJC5 CD151 UCHL1 COX20 MRPL44 PELO NDUFB3 TBCD MRPL46 DEGS1 ARSA TMCO1 ACSL4 MFGE8 COX6C

Column: 13287_2024_4086_MOESM1_ESM.xlsx-hUCMSCs_vs_hBMMSCs-Proteins_Differentially_Expressed_for_hUCMSCs_vs_hBMMSCs
Genes (46): HNRNPA1 CCDC124 CTSZ SNRPA SLC38A2 EIF4A1 CRYZ EIF4A2 LPCAT2 WDR1 SSB EEF1E1 DDX39B TP53I11 PA2G4 H2AZ2 TKT SLC25A20 TSLIG3B HK1 AKAP12 CALHM5 TXN IER3IP1 CLIC1 FASN RAB3B NARS1 PIP4K2A RSU1 TALDO1 AK4 MTOR MT-ND1 SERPINB6 XPOT PI4KA SDCBP DHCR24 MME FSCN1 NUCLEOLIN BTF3 ARHGAP1 CTBP1 MAP1LC3B

Column: 13287_2024_4086_MOESM1_ESM.xlsx-hUCMSCs_vs_hDPMSCs-Proteins_Differentially_Expressed_for_hUCMSCs_vs_hDPMSCs
Genes (125): MAN2A1 PRDX2 TPT1 H1-5 HNRNPL EEF2 SRPRA TP53I11 STOM IST1 EIF4A2 EIF6 H2AZ2 GDI2 SNRPA MME TRAP1 AKAP12 ACADM PYCR2 SERPINB6 TXN HNRNPAB AK4 MRPS21 RRP9 MRPL13 DNAJA3 HNRNPA2B1 TMEM87B BTF3 CD59 CLPX COL8A1 LIN7C RSU1 MRPS35 GOT2 RAB3B MAN2B1 NDUFB3 KRT18 FKBP3 NUCLEOLIN EIF2S3 SND1 HK1 MGST1 XPOT RCC1 MRPL23 POLDIP2 MAP4K4 MTOR PXDN DEGS1 PIP4K2A PSMD5 CTBP1 SNRPE ORMDL2 LRRC47 ARHGAP1 CCDC124 GGH FCGRT VTA1 CLIC1 TALDO1 TMED3 AP2S1 ATAD3A MRPS31 CRYZ PTGES3 GABARAP DYNLT3 UBA1 FSCN1 SLC25A24 RBM3 IER3IP1 MAP1LC3B FGF2 TRMT10C EIF2B5 ANP32B RPL34 PTGES2 PAPSS2 FTH1 YARS2 HNRNPA1 ETF1 PARP1 PTRH2 NARS1 PBXIP1 EIF4A1 ECE1 PMPCA WDR1 PFN1 TSLIG3B MRPS30 HEATR1 LPCAT2 BUB3 ACSL4 ALDH6A1 PMPCB ALCAM CDC37 TACO1 EIF5A IFITM3 DDX39B PA2G4 MRPL4 LANCL2 SCAMP2 FASN DHCR24 GLT8D1 SSB

Column: 13287_2024_4086_MOESM3_ESM.xlsx-hubs-Proteins_Hubs_in_red_module_co-expression
Genes (10): CAV2 TCIRG1 EIF5 MIA2 HNRNPA2B1 ETF1 HNRNPA1 SERBP1 IL6 CCT6A

Column: 13287_2024_4086_MOESM3_ESM.xlsx-hubs-Unnamed_1
Genes (5): RAB14 ELMOD2 DSP WDR1 MMP2

Column: 13287_2024_4086_MOESM3_ESM.xlsx-hubs-Unnamed_2
Genes (8): SRSF6 SIGMAR1 VAC14 CAV2 PSEN1 TNF PPOX CDH13

Column: 13287_2024_4086_MOESM3_ESM.xlsx-hubs-Unnamed_3
Genes (11): CAV2 PPOX DEGS1 PRPF19 ACSF2 CSNK2A2 IARS2 LNPEP SLC2A1 VAC14 CDH13

Column: 13287_2024_4086_MOESM3_ESM.xlsx-hubs-Unnamed_4
Genes (10): TCIRG1 LRRC47 APOL2 ETF1 ACP2 HNRNPH3 ELMOD2 IL10 DTYMK WDR1
